Paper: PMC7039883
Gene lists read by software from the paper's tables and supplementary files (Rummagene). Names were converted to human gene symbols, whatever the organism studied; row order is not kept.

Column: 41398_2020_753_MOESM2_ESM.xlsx-One-sample_mod_T-id_query
Caption: Building on our previous SILAC-MS dataset**1**  Zhao_CRMP2 manuscript_Supplemental Table
Genes (1408): NUAK1 SERPINH1 MLXIP JCAD ZNF423 ZNF189 MAP1A MEX3A HDAC7 EIF4G1 TLE4 MAGED2 CENPT SIPA1L2 TACC3 EFS H4C1 MARK2 IRF2BP2 FAM53C ZMYM2 LRP12 MTOR ARFGAP2 AGPS SNX27 PGAM4 PEG10 KIF4A ADD1 MFAP1 STK39 REEP4 MAPK1IP1L SLC35H1 FAM110B DSTN CRMP1 AMPD2 BRAF CLN3 TTYH1 FAM193A AAAS ARHGAP23 BLTP3B XPR1 FNBP1L SKIC2 SPRY1 PNN AKAP17A CTNNA2 ROBO1 BOD1L1 MACROH2A1 HECW2 H1-10 BAIAP2 ZNF106 ITPKB RCHY1 FASN PPFIA1 MAGI3 FAM171A1 NCOR1 SF3B2 SSX2IP EDF1 SPINDOC RBMX2 OTUD7B PRP4K UPF1 C2CD5 CDC42EP4 KTN1 SNX1 ZFYVE19 NOS1AP SMC4 CDC37 CDC6 CAMSAP1 CXADR AIFM1 IGF2BP1 BIN1 GJA1 CTPS1 NOL8 PHLDB1 BUD13 PRMT3 API5 CDC42EP3 EIF4A3 MATR3 CCDC88C CLTA PHF14 PHRF1 HIRIP3 PDCD4 TK1 TARBP2 GSK3B PYGO2 SMARCA1 DPF2 MPHOSPH10 SLC35A5 RPL4 ZGPAT TTC33 NOLC1 HTT SAC3D1 ZFHX3 SP1 RAD18 AFDN RALGAPA1 SETD2 KIF20A RASSF8 KIF1C IRF2BPL SORBS2 PIMREG MIER2 HNRNPA2B1 HSPBP1 PURB TP53BP2 CDC23 DPYSL3 CHD8 DHX8 MELK DHX16 PLCG1 KBTBD11 GPRASP2 TRIM2 TRMT13 DDX41 ANKRD17 HDAC2 PCNP AFF3 MTMR12 DHX34 ZNF316 SAMD4B SLC23A2 NMD3 BAD PNISR SMARCA4 SH3BP4 R3HCC1 TSC22D4 KAT5 HSD17B4 SIK2 CHD9 IL1RAP EPN1 DOCK11 NR2F6 CBLB GPM6B BCR KNOP1 COBLL1 PRUNE2 AKAP10 ZEB2 ARMCX4 TRAFD1 NUMBL BCLAF1 LMNB2 DIP2B PGM1 APC HDAC1 SCRIB CENPN WDR26 MARF1 HAUS6 HNRNPH1 TJP1 PTPN12 CIC PABIR2 RIF1 MYH10 PATL1 TWF2 EIF3F SND1 TJAP1 DDX55 SPATA18 NHERF1 DPM1 RBM7 TBC1D5 SEPTIN8 PWWP2A BYSL PLCD1 RSL1D1 LSM1 FCHSD2 PTMA MDP1 PCDH18 SLC12A6 JPT1 SHCBP1 G3BP2 MAP7D1 AKIRIN2 RMDN3 PKP4 GRIP1 TNIK RB1CC1 MTCL2 DCAF1 AGAP1 RSRC2 CYFIP2 PARD6B AUTS2 SLBP SH3PXD2A MSI1 GON4L JUND PRPSAP2 PRKAR2A KPNA2 COG4 CHTF18 RABEP1 USP11 COL19A1 VRK3 MCM2 BAZ1B KLC2 SHANK2 TNRC18 MFF SYMPK UTP3 RABL6 PPFIBP1 PARVA PODXL DNAJA1 CANX TSPAN13 RBL1 RALBP1 KIF3A EMD CSNK1G3 EIF5B TRERF1 BRAT1 ETV6 PHF12 TUSC2 ARGLU1 IFT38 RNF113A PPIP5K2 CDYL ZNF428 CHAMP1 EME1 BRSK2 MIS18BP1 CCDC6 RNPEP CCNY DNPH1 MINK1 PLEKHA5 RBM15B IRX1 MIDEAS C1orf226 PACS2 FAM76B CKB CELSR2 AHCTF1 SLIRP TOP1 ARHGDIA GTF3C1 FKBP15 CYBRD1 PARD3B LARP7 TERF1 MTMR2 DNAJC9 EXOC8 DPYSL2 LAMTOR1 SETD5 ZNF318 OGFR ANKLE2 ARID1A NUP98 APEH TAF2 EIF4B SEPTIN11 RPTOR RIOK1 URI1 BCL2L12 CAAP1 NAB2 DCP1A HEXIM2 TLK1 SALL1 SARM1 PUM2 KMT2D PSIP1 PABPN1 DENND2A MPZL1 UIMC1 NBAS PPP6R3 MTA1 ARHGAP39 PAK2 RBFOX2 LMNB1 PHLDB2 SEPTIN9 BRD8 MAP4 HMGCR MAP3K20 FOXK2 RNF20 RSF1 DUT CLNS1A MSL3 STUB1 LEMD3 TMX1 EAPP FMNL3 REPS1 VPS51 CDK2 GTF2IRD2B PALLD GPSM1 NACAD UCHL3 ANAPC1 SRSF11 PLEKHG2 AAK1 DCP1B PPP2R5D NOC2L CENPC SUV39H2 NUP210 NFATC4 LIN28B TBC1D1 GIT1 CPSF2 NCOR2 TCF3 EIF3J CCDC43 H1-4 NUF2 NCKAP5L ANKRD11 PDS5A CHCHD3 ACACA KANSL1 WDCP CDK13 SOBP POLR1G TMEM9 NFRKB DOT1L H1-3 NCAPD2 COPA PHKB MBD3 DYNC1LI1 GPALPP1 SLC4A7 PCDH1 MID1 NUP153 CEP55 ZDHHC20 YRDC RFX7 ZC3H18 CFL1 STK10 JUNB XRCC6 NOP56 PNKP G3BP1 KAT7 CBX5 TUBA1B PCYT1A ULK1 EIF4G2 MASTL SETX AMOT PGM2 NUP133 STRN3 KDM1A FAM219A SEC16A MLLT1 SOX13 TNS3 DCBLD2 BRPF1 ARMC10 RFC1 LYST USP6NL NF1 PNPLA6 ANK2 MARCKS SVIL MIOS ACIN1 SYNRG PDCL3 MSANTD3 MAPK6 SNW1 KDM2A THRAP3 RSBN1 AJUBA MACF1 PDAP1 OSBPL11 AKT1S1 HDAC4 CCM2 SNAPIN RASAL2 ERCC6L ADSL NES EXOSC7 DOCK7 BPTF NPM1 OCIAD1 CDK11B CDK7 CUL4B SPTBN1 COIL EEF2 MORC2 SHC3 CDK1 EPN2 DKC1 CDC42BPA TMPO NCBP3 PKP2 RBM4B SPECC1L MEF2A DAB2IP VAMP4 SPTAN1 ZRANB2 MAP1B NAV2 IL17RA PKM DNAJB6 POGZ UBE4B TANC1 CARHSP1 SUPT6H PRKAA1 WWP2 TTC9 PPP4R2 STARD3NL GDI2 PPHLN1 FRMD6 XRN2 GPATCH2L ATAD2 ARHGEF18 TFPT KLHDC4 PPAN CCNL1 KPNA3 MRTFA ROCK1 CEP170 LARP1 ABLIM1 NEK1 EPC2 PTPN21 DCAF6 RBM12B VDAC2 ADNP CD99L2 CTNND1 ZDHHC18 PSMC1 MAP2 SF1 EBAG9 RPRD2 EML1 CCDC12 PCBP1 NUDT11 ATG9A SLC12A2 NCOA3 ZNF521 RRM2 ARHGAP12 RPS3A DTL BAZ2A ARHGAP32 DYRK1A ABI1 PTPRK CHD3 CEP43 NUP205 IVNS1ABP SRPK2 TAF6 ATF7 USP24 CCDC8 INCENP UBA1 CTNNA1 MAX OTUD5 NCK2 ZNF800 DOCK10 DNTTIP2 WNK2 EPB41L2 UNG CPSF7 ZC3H14 PRPF38A BAG3 IQSEC1 EXO1 CCDC85C AKAP8 WDR33 SPRY2 FRMD4A PEX19 CASKIN2 PSD3 AHDC1 H1-5 ANLN RPS27L MPST FGD6 SMARCAD1 SFMBT1 SSB NUCKS1 BCL9 EIF4G3 EDC3 RPS6KB1 ESF1 RETREG2 CAMKK2 PFKL SOX5 KIAA1143 YLPM1 LENG1 AP3B2 TRIM44 SIN3A SGTA NRBP1 TFAP4 PRC1 CNKSR2 MAP3K7 FNDC3B NHSL2 TAF1 OSBPL8 ARPP19 MCM6 RAVER1 PRKD3 PPP1CA PAGR1 IFT54 SH3PXD2B SNRNP27 CDC42EP1 FGFR3 VIM NUCLEOLIN NUP88 GORASP2 NAV1 MSANTD2 TTYH2 FHOD1 ENAH CDK11A EHMT2 DBN1 DIP2C ZNF609 MED1 YBX3 HCFC1 LRCH4 BOP1 CLK3 LUZP1 SCAF1 CEP131 SMG9 EIF2S2 AEBP2 SMG6 KCTD15 ZEB1 STMN1 FHAD1 PPP1R2 SLC7A6OS UBE2O FANCE NASP EVI5 MDC1 GINS2 CREB1 ROCK2 SRFBP1 NSUN5 SRSF2 GATAD2A TPR MAP3K11 TP53 CSTF3 ARID3B MTFR1L EIF2B5 DPYSL5 ANKS1A OSBPL1A CNOT12 FAT1 DYNC1I2 NECAP1 FARP1 DLGAP4 ZNF655 NUMA1 TBC1D4 DENND5B NEFM MCRIP1 AGGF1 EMSY SALL2 PDZRN3 RBMX CDCA3 TTF1 RFFL DST TBX2 LSM14A MPDZ SH3KBP1 CAMSAP2 CCNL2 USP7 ZYX ZBTB44 ZCRB1 HNRNPC BLTP3A ZMYM3 SMARCC2 ID4 RYBP ZNF608 RIPOR2 DENND4C SLC20A1 MTX3 EIF3CL PRIMPOL GBF1 RAF1 MAP2K2 RSBN1L C2CD3 SNTB2 ILKAP RNF169 ARID4B RAB8B CCNK ZNF148 MAP7D3 HNRNPUL1 STOX2 PPP1R35 RREB1 TIAM1 SEC22B TRIM24 BLOC1S3 PLXNB2 DYNC1LI2 EEF2K SOWAHC ZC3HAV1 TBC1D9B HNRNPM MICALL1 GAS2L1 WRAP53 RABGGTB PLEKHG3 IGF2BP2 PRR12 EDC4 SKA3 UBAP2L CNOT2 CNN3 NUP214 PIAS1 NDRG3 ADGRG6 RBM14 KRI1 STAG2 MUS81 SUPT5H NOL4L KLC1 NOP14 PPP1R3D LIN28A HNRNPU MARK3 SRSF10 CXXC1 YAP1 ZC3HC1 FAM186A LIMA1 KIF21A FXR2 OSBP CDAN1 ATAT1 CHAF1B SLC4A1AP ERCC6L2 NELFE GIGYF2 ARID3A NOPCHAP1 TRIM35 ACLY RALGPS2 ADAR CTTNBP2NL WDR62 ARHGAP35 TBC1D25 LRIG1 FUNDC1 SRGAP1 ASAP1 SIMC1 CDK10 PTPN13 PGM3 WDR77 RO60 SENP2 EIF4ENIF1 SF3B1 SMG1 DDX54 ARMCX3 LEMD2 GMIP DNMT1 ABCF1 SCLT1 SPECC1 HMGA1 WASHC2C YTHDC1 SMARCA5 MPP2 AATF GOLGA4 MAST2 FLII PRR5L EIF5 MPRIP TGIF2 NUFIP2 SLX4 MRE11 PRPF40A CDK16 URGCP FNBP4 JUP TBC1D15 FOXK1 ATXN2L TRIM46 SRF HSPH1 KDM5C SCML2 HEXIM1 ZNF326 PHAX CFL2 L3MBTL2 USP20 GFPT1 GAB2 TSC2 PLEKHG5 MCMBP LUC7L2 SLC35F6 ZNF740 WNK1 PCM1 ACSS2 DMD HNRNPK MYCBP2 POU3F2 ZNF280B FILIP1L PPP1R18 RBM15 PLCH1 SHROOM2 TRIP12 PRKACB THOC5 MLF2 NONO SCAF11 DTX3L BRD2 AMER1 DGCR8 EML4 SHTN1 ECE1 STAT3 SORBS1 ZNF462 ARL6IP4 KDM6A SLC20A2 ALS2 HDGF KMT2A FRYL RFX2 ZFC3H1 PRKAR2B PTPRZ1 SURF6 MKI67 TNS1 KIF21B CCDC61 SH3BP5L PRRC2C MON2 CLSPN CHERP SLC2A1 CCDC82 TRA2A USP15 TRIM33 RANBP2 CENPV RCOR2 TOP2A TOM1 LASP1 TEAD1 LATS1 AKAP13 SRGAP3 CCDC86 ADD2 HUWE1 ZNF638 MYH9 SASH1 DCC SON BACC1 DYNC1H1 WDR70 SYNM RBM6 HNRNPA1 GTF3C4 KLC4 TBKBP1 RACGAP1 TTYH3 CEP350 RPLP1 TASOR UTP18 TP53BP1 EZH2 ELAVL1 MCF2L POLDIP3 MLLT10 MYO18A AGFG1 UNK XRCC1 CHMP2B PML RBL2 FAT4 SUDS3 PRRC2A TACC2 TMEM169 CBARP AKAP11 PCDHB5 VCL ITPRID2 SGPP1 WIZ PDPK1 RGL1 N4BP2 IFNAR1 NHSL1 TRIM28 TERF2 MSH6 ELL ANKRD13D RETREG3 FBXO38 PI4K2A KIFC1 ATRX CDK12 PCF11 PAXX KIDINS220 RCC2 PPP1CB BCOR TBC1D10B NIBAN2 MYO9B STXBP4 KIF20B STRN4 TIAM2 TMEM200C SMAD3 SRSF6 CTTN TLK2 ARHGEF11 SH3GL1 SRCAP CLASP1 TFDP1 POLR2A PHF3 EPRS1 DPPA4 PI4KB MPHOSPH8 H1-2 WAPL RPS6 FAM219B KIF1B SDAD1 AAGAB PKN3 ARHGEF7 RPLP2 PAK4 HDLBP STK11IP RANBP10 RBM25 TAOK1 CTDSPL2 GTF2I MAPK14 PRAG1 POC5 AKT1 SIK3 SNX2 PIKFYVE SLAIN2 SYNGR2 HNRNPA3 PTGES3 TLNRD1 MVB12A NAP1L1 CLASP2 MTBP TBC1D2B RPL12 CRTC3 RBBP6 IWS1 MAPK8IP3 TBC1D22B UBL7 EIF3G MCM4 RAPGEF6 TCOF1 CLK1 EN2 PODXL2 TGS1 SLC30A1 ASCC3 CCDC34 STIM2 ZBTB21 CAPZA2 SPRED1 ENTR1 CTR9 ACD SETDB1 PRKD1 GTPBP1 UBXN7 HABP4 ZMYND8 FOXO3 NIPBL POLR3E TSC1 SPAST DENND5A MAP4K4 PHIP WIPF2 RPS6KA3 MED24 DCLK1 CCNYL1 SRRM1 SEMA4C SHROOM3 SCARF2 DDX42 NCOA2 NUP35 GATAD2B FAM117B FAM53B MSN NIFK PABIR1 ZMYM4 AKAP12 ANK3 MYL12A GIT2 TTC28 RPL14 RAPGEF2 ATF2 DUS3L PPIG RPS17 ARHGEF2 SUZ12 TPI1 SMN1 EIF2AK4 TRAK1 DCK PPP1R12A PAK1 LZTS2 SEMA4D LEO1 CCAR2 NCOA5 PDS5B STAU2 VIPAS39 TMF1 ARHGEF17 SAMD1 SAFB PHTF2 CEP68 EEF1D PWP1 FNDC3A BABAM1 SRSF9 EPB41L3 PRRC2B SLTM RBM5 GLCCI1 KAZN CTPS2 RANBP3 NKD1 NKAP EHD4 KHSRP KDM1B LIG1 PLEKHA7 ZC3H13 EML3 SSRP1 SPATA13 ZNF687 ERCC5 PGRMC1 HJURP VCP ZFP36L1 RB1 ABL2 NCAPG ZNF830 EFNB2 CNP DNPEP NINL SRRT CAMK2G GLI2 ZNF219 PTPN14 CHAF1A HMGCS1 RBM8A STK4 U2AF2 SRGAP2 ARHGAP21 DESI1 ASPSCR1 SLC25A46 PPP1R10 CCP110 KPNA6 MARCKSL1 PFKFB2 LZTS1 CUX1 NUMB FLNA SIPA1L1 FAM117A PHACTR4 DLG5 POLD3 FERMT2 CENPU EPS8 IRS2 TARS1 GTSE1 CHMP3 ARHGAP11A NAGK EVL ERBIN PRKAR1A VGLL4 SLC2A3 MTFR1 RALY PANK2 DCLK2 FAM174C AFAP1 PA2G4 USP10 PBRM1 BAG6 MTMR3 PAICS ADGRL2 SENP3 SLC25A38 ZDHHC5 KHDRBS1 ARHGEF12 KIF1A EIF4EBP1 MAP1S G6PD KMT2B NUP107 TTC7B STRIP1 SOS1 MIGA2 SEMA4B IGF2BP3 TICRR ZNF639 MTMR4 PALM2AKAP2 OSTM1 RNF8 NEK4 UCKL1 SMARCD3 SRRM2 MYEF2 AFF4 CPD SMCR8 RTN4 BZW1 KIF23 EPB41L5 AMOTL2 EIF2A ABL1 NHSL3 TRAF2 SIRT1 VAV2 EPHA2 CTNNB1 CTNND2 CIRSR MRI1 NPDC1 YBX1 AKAP1 NSD2 EPS15L1 YEATS2 SPRY4 HACD3 PGK1 PUM1 PLEC ANKRD50 FLNB MEPCE ABI2 WDHD1 MIER1 TOE1 NDRG2 SORBS3 ABRAXAS1 NSUN2 TPD52L2 IGF2R SPNS1 SMARCC1 ZC3H4 HMGXB4 RRP1B ARHGEF16 DACT3 DIDO1 GTF3C3 DBNL HECTD1 ZBTB1 NUP188 FCHO2 SLC35B2 TJP2 PRRT3 PRPF31 NBN RIOK2 PTMS SNX17 NAP1L4 DDX47 PAXBP1 MVB12B PIK3C2A ADCY6 RELCH SNAP23 MCM3 ARHGAP29 SART3 RNF2 NOTCH3 ACOT7 CRTC2 CDH6 PREX1 HSPD1 BRD3 HSPB1 TOP2B MIA3 CILP2 TAF12 CENPB MTMR14 ESS2 MTCL1 SUV39H1 SLC26A6 PCIF1
